Source: Rummagene, which extracts columns of genes from supplementary tables. Genes are given as human symbols even where the study used another organism, and not in the table's order.

Genes (29): ARID1A, BTG2, CCND3, CDKN1A, CDKN2A, ELF3, EP300, ERBB3, ERCC2, FBXW7, FGFR3, FOXA1, FOXQ1, HRAS, KDM6A, KLF5, KMT2D, NFE2L2, PAIP1, PIK3CA, RB1, RHOA, RHOB, RXRA, STAG2, TP53, TSC1, TXNIP, ZFP36L1
Column: v1.xml-Table_1-Gene

Paper: PMC4561017
